Paper: PMC9508510
Gene lists read by software from the paper's tables and supplementary files (Rummagene). Names were converted to human gene symbols, whatever the organism studied; row order is not kept.

Column: mmc2.xlsx-92_1-Avs92_1-Gene_name
Genes (632): DHFR CERS6 TPD52 MEPCE COX6C BOP1 PCNA TMEM65 MET GM2A MBOAT7 ZNF451 PTPMT1 EHBP1L1 IDH3A BCAN EMC8 DPYSL2 RPL23 PPP2CA COQ9 AP2B1 MFGE8 EIF4A1 RANGAP1 UROD MBP MLANA CDC16 KIAA0930 SCIN RBBP9 YWHAE HINT2 LARP4 MCM2 HCCS ITPA STK4 APOE HSBP1 CASP3 RIPK1 NUP35 EMC4 MACROD1 PRDX4 TIMM9 SECISBP2L SMC2 SIRT3 NEFH DLST BZW1 RRP15 HMGA1 MRPL9 RPL35A ACADM NCALD EIF4EBP1 RPL34 DAB2 PEBP1 ADD3 ME2 BBX SCARB1 SERPINB6 MYO5A SYNM INPP4B TPD52L2 RAB7A CDK1 PABPN1 RPS11 SIRPA MAPK11 COMT EBNA1BP2 PSPH ARHGEF2 EEF1D SLC7A1 NT5DC3 TOP1 RPL30 YPEL5 PAM16 ANK2 TPM4 TIMM23 ZNF512B IL1RAP SDSL EEF1G PDXDC1 RPL35 SSB TMED2 ICAM1 CHD2 DOCK1 TIMM8B CSNK1G1 SQSTM1 NOC4L FECH COA7 RRP1 SRSF9 TIMM17A MMGT1 HAT1 LIG3 EMC1 EFHD1 RACGAP1 FASTKD2 TMPO GPCPD1 EPHX1 BCAR1 ANP32B GNPAT NMNAT1 COPS7A SNCA TXLNA GCSH NUCKS1 TYRP1 UBL5 PACSIN2 RHOA NUP210 HMGB1 IDH3B RAB18 RPL24 TRA2B ATAD2 PHF23 EIF4G1 ALX1 UBE2G1 ADSL MRPL58 PGM1 SLFN5 TFRC CYCS ACOT9 CD36 ECI1 MOCS2 PALM2AKAP2 SLC25A24 SURF6 SHMT1 MLIP RPL36A POGLUT2 FBXW9 KPNA2 DCTN5 HMBS GEMIN5 TMED9 GAK CAND1 PLXNA1 NPC2 ADSS2 MBD1 SEPTIN3 SNU13 ALDH2 POR PES1 RTN4 HOOK1 CDKN1A SLC38A10 TOP2A IVD UFC1 ACSL5 ABR EMC10 FYCO1 GPNMB CRELD2 DVL2 DNAJC19 MAK16 UAP1 SLC16A6 FEM1B GAR1 CLPTM1 STARD3 IFRD1 COX7A2 CDC34 NHERF1 UTP23 TDRD7 KIRREL1 C1orf198 PCK2 SEPHS1 MCM3 NIPSNAP2 CYP51A1 CAPRIN1 PHYHIPL SSBP1 PDLIM2 PHB1 ENAH RPL27A SNRPD3 TCEA1 PFN1 TRAP1 ACBD5 RPS6KC1 SOAT1 NCAPD2 OSBPL9 TTC27 TK1 MINK1 MIX23 SMC4 STK26 CHTOP IFI16 SLC35B2 CCDC6 A2M EPHA2 MSH6 RIPOR1 GINS3 RPS6KA3 MRPL2 NEDD4L COX5B PABPC1 HMGA2 OXSM EPDR1 CLIC4 ZCCHC17 CPSF6 CD59 SDC1 NSA2 P4HA1 ISCU GADD45GIP1 MTIF3 C1QB ZYX UBE2H MRPS28 EIF1AX RFLNB KCTD1 RAN EEF2 RETSAT EXD2 SUPV3L1 KRR1 VWA8 ATP1B1 LRPAP1 RPS13 CHM TSLIG3B EOGT HNRNPA3 MICAL1 RAB3A PHB2 GINS4 ASNS RPL27 ADAM10 RAB13 MRPS31 HSPH1 FN1 MVP THUMPD1 RPF2 TXNDC9 LIG1 DNAJA1 MRPL12 MMAB METAP1 CARS2 FKBP11 CHCHD4 S100A1 TOE1 HNRNPD LETM1 PSAT1 CAVIN1 NDUFS7 TBC1D4 SGK1 DUT CHCHD5 HAGH ACP5 TFAM RPL32 CTH HAUS6 GOLM1 PPIF SMYD3 BIRC6 NRDC MTHFD1L TSC22D4 LAMP2 IARS1 MRPS15 TRIAP1 MBD2 FKBP10 PAIP1 GGA2 AS3MT MRPS34 RANBP10 MRPL22 PIR MRPL48 ENG PDHX TRABD RIF1 HSP90B1 DNAJB12 CARS1 IGF2BP2 CABLES1 MAT2A AHCYL1 LARP7 EPB41L2 TMA16 SMARCAD1 MRPL3 AKAP8L CTSF NUP50 TBC1D7 FBL LGALS3BP HNRNPAB LDHA ANO10 PDHA1 NDUFAF3 PSMD9 SPTLC2 UBAP2 NCDN PGAM5 SRP19 ARF5 MTG1 GEMIN4 ELAC2 PRPSAP2 BPNT2 SLC25A6 CENPC PYCR1 PDLIM7 LIG4 NKIRAS1 MT-CO2 HOMER1 MKI67 ADA ABT1 PCBP2 SH3BGRL HMOX1 ADAM9 CKB DCTN3 KIF21A DNMT1 GOT2 MAP2K1 PBK HEXIM1 ARHGEF40 SLC25A1 ITGA5 APOL2 TMEM192 CAPN1 RRS1 EGFL7 TSPAN10 HMGCS1 EEA1 VPS13A RAB3D GGH MECP2 HIP1R CLUH PTPN11 MDH1 AK2 NEU1 ST13 PRPF31 RABAC1 BCHE PPA2 HNRNPH3 POLD1 MRPS9 EIF1 GPR161 MCMBP OAT CCDC9B EMC6 EPRS1 ACY1 H4C1 RPL21 RPL11 MRPL40 TTYH2 GRPEL1 ATP7A CIP2A POLR2M CUL9 LMF2 CDK2 TIMM44 COA4 TCAF1 YTHDF2 ERGIC3 IGF2BP1 KDSR PPP2R5E YARS1 SLC25A4 WDHD1 SACK1H NOC3L CALCOCO1 GLUD2 APIP DDX52 GINS2 FSCN1 LGALS1 MAD2L1 SMARCA1 MRPS25 GSTM2 TM9SF2 ENO3 POLR3E CD63 IDH2 PSME3 TUBB8 FASN ZNF428 SCARF2 S100A10 RPL28 CNRIP1 PAWR TMX2 RPS18 CNN3 FAU AIFM1 FKBP9 HSPA9 CANT1 RPL36 KIAA1217 CSDE1 HP1BP3 MCM6 ANKRD17 AARS1 THOC6 MCM5 CYB5R3 SERPINF1 MRPS21 B4GALNT1 DNM1 ITGAV ALDH1B1 GLS LONP1 MACROH2A2 LZIC PFAS MRPS35 MTHFD2 SCYL1 NT5DC1 CNN2 ARSA GIPC1 CTPS2 BAIAP2 MCM7 MON2 AAK1 GRN RPL18 HMGB2 STMN1 ARL6IP1 DIABLO CPNE8 ILRUN SDF4 ZRANB2 ETFA MRPL11 SHMT2 ETNK1 RCN2 SLC24A5 EMC2 BRAT1 CPOX EPB41L3 HSPA8 TYR SLC39A14 RAB1A ACAT1 ATL2 MRPL49 PDHB EMC7 BAZ1A FTH1 HDGF MRPL41 RCN1 CAB39 MDC1 NOP16 PLEK2 BCAT2 RSL1D1 CFL2 HM13 NOP10 MICU2 BASP1 NIPSNAP1 H1-10 WARS1 SEMA6A TXNRD2 TUSC3 PUS1 GNL3 MRPS7 DDX54 SDHB NANS SLC1A5 PLA2G4A GOLPH3L MCM4 MRPS17 DLAT SDCBP LPCAT2 MSRB2 MECR TCF25 NADK2 MMP14 CALCOCO2 TJP2 EHMT1 PPT1 HSPD1 IGF2BP3 RPL19 ATP6V1C1 ALDH6A1 BAIAP2L1 ZNF830 TUBA4A OPA1 SART3 ARHGAP45 HELZ2 TACC1 CCDC175 ATAD1 GLA HIBADH NBEA CLIP1 CEP131 DDR2

Column: mmc2.xlsx-92_1-Bvs92_1-Gene_name
Genes (287): COQ9 PDCD10 ATL2 NDRG1 MRPL32 DHRS7B ECI1 PPP2CA MRPS25 ME2 ACP5 RPL18A MECR OSBPL8 RRP7A CASP3 SMIM1 AGA SHMT2 DAB2 NUP210 NEMP1 PCNA CD36 MDH2 SOD2 COX7A2 UROD ETFA TAPBP ZNF428 WDR46 TMLHE ABHD10 ZFP91 CLPTM1 DNAJC1 IFI16 ZCCHC17 RPL28 FYCO1 LAMA5 HAT1 STK39 MSRB2 HMGA1 WARS1 SYAP1 PREPL HSD17B8 UTP23 PBK JUP PTPMT1 SMC2 MCM7 EARS2 PSPH COA5 HSPD1 CSRP1 ACSL5 DHFR GPNMB FDXR ANXA1 SLC25A6 GINS3 RPL21 HMGCS1 PSAT1 PLXNC1 DNAJB12 CRAT H1-2 HDHD5 HINT2 HMGN1 HIBADH NIPSNAP1 NOL7 AK4 DPYSL2 SDCBP SCD PYCR1 YARS1 RAB3IL1 TMEM143 UBAP2 NCAPD2 ZNF185 TPD52 MCM6 CARS1 ACBD5 LAMB1 MT-CO2 SCARB1 CHD1L NCALD IGF2BP2 ALDH6A1 SQSTM1 MTHFD1L FSCN1 TFRC BOP1 ACSL1 TRAP1 PAIP2 ABT1 POR GCLM GNPDA1 GAA ARHGEF2 ADSS2 RBM19 SMC4 LAMC1 GINS4 TPP1 SACK1H SHTN1 WDHD1 ASNS SLC12A7 IDI1 CCDC175 MRPL2 NDUFS5 S100A10 NSDHL UBE2H SIRPA OPA1 EPHX1 NUBP1 PLP1 MRPS21 CTSB COX5B TUBB2A ATP5IF1 RPL36 TMEM192 ALX1 VWA8 PLD3 TMPO ARL6IP1 PYCR2 GATD3 TYR AUP1 ARF5 BCL2L13 INPP4B TUBGCP2 NDUFA8 GPATCH11 STX3 COX6B1 RPS23 TMEM205 NEFH NOP58 PRKCB IGF2BP1 EIF4EBP1 MRPL20 TTN OAT GLS RPL35A LIG1 RPS16 LONP1 SYNM GLB1L ITGAV ADAM9 ARL6IP4 IRS2 PLSCR1 PARN RIDA RILPL1 GAK MCM2 PML ILRUN MRPL57 MYO6 MDH1 MED15 C1QBP DDX28 NT5DC3 CDK1 GSTP1 LGALS3BP STING1 ATP1B1 HSD17B11 PCK2 HMGA2 ALDH2 RPL27A SERPINF1 CWF19L1 TAP2 MET MKI67 HDAC1 RPL27 GPX8 RPL36A CTBS KCTD1 CPVL UAP1 OXSM MRPL40 HSPE1 TUBA4A AARS1 TUBB8 FBL GAR1 SDF4 RPL18 GSTM2 FAU NACC1 TOMM40L OSTM1 MCM4 AVEN ABCD3 FLNC A2M COX7B TRIP13 SPECC1L PGM1 BDH1 ICAM1 STX16 ALDH1B1 LDHA DNAJC9 LETMD1 CDC16 NDUFA13 CAB39L ZC3H13 HSD17B4 TIMM44 ALDH5A1 ISG20L2 POGLUT2 CHCHD4 SEPTIN10 GPCPD1 NOC4L MRPS34 UGP2 RPL34 USP34 LGALS1 MRPS18A METAP1 ATAD3B STMN1 GRPEL1 TSC22D4 COXFA4 MOCS2 DYNLT1 TXNDC9 GPR161 BCAP29 SORT1 COA4 SERPINB6
